Paper: PMC6356071
Source: Rummagene, which extracts columns of genes from supplementary tables. Genes are given as human symbols even where the study used another organism, and not in the table's order.

Column: 141583_0_supp_225360_ph6hvr.xlsx-Supplemental_Table_S5-Unnamed_1
Caption: supplemental Table S1
Genes (77): ACR, ACRBP, ACRV1, ALDOA, ANTXRL, APCS, ARL1, ARL4A, ARL8B, B4GALNT3, CALM1, CAPZA3, CCDC159, CD177, CEP70, CFAP157, CIMIP2C, CPTP, CPVL, CROCC2, DEPDC1, DYNLL1, DYNLL2, EFCAB3, EMD, ENPP1, FNDC8, GAPDHS, GARIN3, GARIN6, GHITM, GLB1L, GNPDA2, GOLGA8F, GSG1, H2AB2, H3-5, IL4I1, IQCF3, IQCF5, IQCF6, IQCK, ITPRIPL1, LRRIQ3, LRTM3, LY6K, MROH1, NDUFB2, PLCZ1, PMFBP1, PRR14L, RAB2A, RPL23, SDR39U1, SLC2A14, SLC44A5, SLC9C2, SPAM1, SPATA17, SPMIP6, SUN5, TCP11, TEX101, TEX46, TMCO2, TMEM160, TMEM167A, TMEM190, TMEM81, TMEM89, TPD52L3, TSGA10, TSPAN1, TTC16, UQCR10, YIF1A, ZPBP2

Column: zjw338.nxml--Gene_name
Caption: binding and penetration (37–39), and sperm-oocyte fusion (40, 41) were selected for SRM analysis (**Table II**)  List of down-regulated testis-expressed proteins in spermatozoa of rs35033974hh homozygous men, as discovered by shotgun mass spectrometry and measured by SRMTEX101LY6KACRZPBP2SPACA3IZUMO3SPAM1ACRBPADAM29DPEP3
Genes (10): ACR, ACRBP, ADAM29, DPEP3, IZUMO3, LY6K, SPACA3, SPAM1, TEX101, ZPBP2
